Paper: PMC10525691
Gene lists read by software from the paper's tables and supplementary files (Rummagene). Names were converted to human gene symbols, whatever the organism studied; row order is not kept.

Column: biology-12-01257.nxml--PRMT_Family_Member
Caption: Most PRMTs are expressed in high levels and function in the CNS (**Table 1**)  PRMT classification and CNS functionsPRMT1-neurons myelination-positive regulation of KCNQ ion channel activity and neuron excitabilityPRMT2PRMT3PRMT4 (CARM1)-regulation of astroglial cell fatePRMT5-neural stem cell proliferationPRMT6PRMT7PRMT8-affects hippocampus-dependent memoryPRMT9
Genes (8): PRMT9, PRMT6, PRMT7, PRMT5, PRMT2, PRMT8, PRMT3, PRMT1
